Paper: PMC6226517
Source: Rummagene, which extracts columns of genes from supplementary tables. Genes are given as human symbols even where the study used another organism, and not in the table's order.

Column: 41598_2018_Article_35086.nxml--circType
Caption: showed expression alterations in evaluated time points. In detail, 836 lncRNAs (509 Antisense lncRNAs, **1**)  Cluster analysis of differentially expressed circular RNAsFNDC3BDLG1AGRNFLNAEIF4G10.00GNB2L1GAPDHTNS3TNIKNBPF12CRIM1PHC3TXNRD1VIM
Genes (7): ANKRD36C, FLNA, FN1, RBMS3, RPLP0, SMC4, UBXN4

Column: 41598_2018_Article_35086.nxml--host_gene
Genes (14): AGRN, CRIM1, DLG1, EIF4G1, FLNA, FNDC3B, GAPDH, NBPF12, PHC3, RACK1, TNIK, TNS3, TXNRD1, VIM

Column: 41598_2018_35086_MOESM3_ESM.xlsx-lncRNAs_Sense-Unnamed_3
Caption: evaluated time points. In detail, 836 lncRNAs (509 Antisense lncRNAs, 14 Intronic lncRNAs and **2**)  Supplementary Table 2. ncRNAs expression variations throughout all analyzed time points
Genes (192): ACCS, ACTBL2, ACTN3, ADM5, ADORA2A, AKT2, ALG13, ALKBH3, ANGPTL4, ANKEF1, AP4B1, ARHGEF28, ARMC2, ASMTL, ASPRV1, ATAD5, ATP6V0E2, ATP8B4, B4GALT4, BEAN1, BNIP1, BRSK1, BSN, BTBD9, C15orf61, C1RL, CACNA1G, CADM2, CADM3, CASK, CC2D2B, CDKL3, CEACAM19, CLYBL, CNOT10, COLQ, CRYM, CSNK1A1, CSNK1G2, CYP1B1, CYP2D6, DDX11, DIAPH2, DIAPH3, DIRAS3, DLG1, DLG3, DNAAF3, DNAH5, DNAJC27, DOCK4, DPH6, DPYSL3, EDC4, ELOVL2, EMC10, EPN2, FAM169A, FAM222A, FAT2, FBXL22, FLG2, FLT3LG, FMNL1, FREM2, GEMIN7, GLYCTK, GPT, GRM5, HAUS8, HBP1, HHIP, HLTF, HMGN3, HSH2D, IER2, IL20RB, IL6ST, IQCK, IQGAP2, ITPK1, KCNJ14, KIAA0825, KIAA1671, KLK5, KMT2E, KRTAP5-2, LHFPL3, LMCD1, LMLN, LOXL1, LPP, MAMDC2, MATN1, MBNL3, MCC, MEDAG, MEF2C, MID1IP1, MKNK1, MME, MRPS16, MST1R, MTMR3, MYB, NADK2, NAPA, NAV1, NCBP2, NEBL, NIPAL4, NLGN4Y, OBI1, OPA1, OR2A1, P3H2, PAK4, PAXBP1, PCCA, PCSK1, PITPNC1, PLA2G4C, POLK, PPFIA1, PPP2R2B, PPP2R5C, PPP6R3, PRKD2, PRPSAP2, PXN, RAD51B, RAI14, RASSF8, RDH13, RFX2, RINL, RIPOR1, RNF144A, RNF185, RPAIN, SACK1A, SATB2, SELENOP, SGO1, SHF, SLC16A4, SLC7A11, SLC9A3, SMAD9, SMARCA4, SNRK, STEAP1, STRN4, SUPT4H1, SYP, TEAD2, THAP7, THAP9, THBS4, TMLHE, TMPO, TOPORS, TRIM41, TRMT2B, TSEN34, U2AF2, UBAC2, VCAN, VPS13A, XIAP, XYLT1, ZEB1, ZEB2, ZFAT, ZFY, ZNF253, ZNF420, ZNF474, ZNF486, ZNF491, ZNF492, ZNF506, ZNF521, ZNF557, ZNF610, ZNF665, ZNF726, ZNF793, ZNF816, ZNF823, ZNF878, ZNF99

Column: 41598_2018_35086_MOESM3_ESM.xlsx-lncRNAs_Antisense-Unnamed_3
Caption: evaluated time points. In detail, 836 lncRNAs (509 Antisense lncRNAs, 14 Intronic lncRNAs and **2**)  Supplementary Table 2. ncRNAs expression variations throughout all analyzed time points
Genes (450): ABCC6, ABCC9, ABHD2, ABLIM2, ACSS3, ACTL6A, ADAM21, ADK, ADORA1, ADRM1, AGAP9, AK8, AK9, AKAP1, AKAP13, AKR1C2, ALDH1L2, ALDH8A1, ALG10, ALG14, ALKBH5, ALOX12, AMPD2, ANAPC7, ANKRD30B, ANKS3, ANO4, AP3M1, ARB2A, ARHGAP28, ARHGDIA, ASH2L, ASTN2, ATF7, ATP6V0A1, ATXN2L, BAG5, BAZ1A, BCAN, BCAP29, BDNF, BET1L, BICD1, C16orf46, C8orf48, CACNB1, CADPS2, CALHM2, CAMK2G, CAMTA2, CAPN3, CAPS2, CARNMT1, CASP7, CBY1, CCAR2, CCDC146, CCDC32, CCN5, CCNYL1, CD109, CD44, CDC14A, CDC27, CDC42BPA, CDH1, CDH13, CDH4, CDH6, CDIN1, CELF3, CELF6, CEP152, CEP43, CEPT1, CES3, CFAP184, CLASP1, CLDN18, CLDND1, CLIP1, CNIH2, COA6, COCH, COG1, COL16A1, COP1, COQ10A, CRBN, CRCP, CREM, CRISPLD1, CRPPA, CRTC3, CSGALNACT1, CSRP1, CTDP1, CYLD, CYP46A1, DAGLA, DAP3, DCAF8, DDHD1, DDX19B, DENND1B, DENND5A, DHDDS, DIS3L, DMXL2, DNAAF2, DNAJA4, DNAJC4, DNAL1, DOK3, DOK6, DPH5, DPY19L2, DRC11, DTNA, DUSP1, ECE1, ECI2, EDRF1, EEIG1, EFCAB11, EIF4ENIF1, EMC8, ENHO, ENO4, EPHB2, ERC2, ESR1, EXD2, EYA2, EYA4, FABP5, FAM13B, FAM53C, FAM78B, FBXL20, FBXO25, FBXO31, FBXW8, FCGR2A, FGFBP3, FGGY, FLCN, FOLR1, GAREM1, GCFC2, GDPD3, GINM1, GJB3, GK, GK5, GLE1, GLI2, GLYATL1, GNAO1, GOLM2, GORAB, GPM6A, GPR19, GPRC5D, GRAMD1C, GRIK4, GSPT1, GSTCD, GTPBP8, H2BC18, HAUS2, HDGFL3, HDX, HEATR3, HERPUD1, HILPDA, HIPK1, HMMR, HS3ST5, HSD17B11, HYDIN, HYOU1, IFFO1, IFI6, IL17RB, IL6R, ILRUN, INF2, INTS11, INTS6, INTS9, IQCC, IQUB, ITPRIPL2, KANSL1, KAT6B, KAT8, KATNAL2, KCNIP4, KCNMA1, KIAA1191, KIAA1614, KIF26B, KIFAP3, KIRREL3, KLC2, KLC4, KLF11, KLHDC4, KLHL5, KLRG1, KPNA1, KRABD2, KRT73, KRT75, KRT82, L3MBTL3, LAMA4, LCMT1, LETM2, LGALS8, LHX4, LIMA1, LMO7, LRIF1, LRRN2, LSM1, LURAP1L, LYPLAL1, MAB21L2, MACROD1, MAFG, MANEAL, MAP3K4, MAP4K5, MARCHF1, MARCHF2, MARVELD3, MCPH1, ME3, MECOM, MECR, METTL4, MFAP2, MGAT5B, MGRN1, MIB2, MID2, MINDY2, MMAA, MOV10, MPPE1, MPRIP, MRGPRF, MSI2, MSRB3, MSTO1, MTFR1L, MTHFD1L, MTRF1L, MTRFR, MTSS1, MTUS1, MUC12, MXI1, MYLK3, MYNN, MYOM3, N4BP2L1, NARS2, NECAB1, NECAB3, NEIL1, NEK6, NEUROG2, NF1, NFAT5, NFATC3, NFE2, NFIA, NOS1AP, NR3C2, NR4A1, NRDC, NRP1, NRXN3, NUP107, OAS1, OCLN, OGFOD3, OR2A42, PACRG, PAPPA, PAQR9, PARP11, PBX1, PDGFC, PDGFD, PDHB, PDPK1, PFKFB3, PGM2L1, PICK1, PIK3R3, PITPNM2, PKIA, PLAC1, PLAC8L1, PLCD4, PLEKHG1, PMM2, PNISR, PNPO, PODN, POTEM, PPFIBP1, PPP2R5A, PPP3CB, PPP4R1, PRKCZ, PRKG1, PRPH, PRRX1, PSD3, PSMG2, PTCH1, PTHLH, PTP4A2, PYGL, RAB38, RABEP1, RABL6, RALGPS1, RAP1GDS1, RARRES1, RASSF3, RBM38, RBM47, RBP1, RCC2, RFX5, RGS3, RHBDL3, RIC1, RNF125, RNF166, ROR1, RPH3AL, RREB1, RRP12, RSPH3, RSU1, RUFY1, SARNP, SASS6, SBSPON, SCFD1, SCOC, SDK2, SEC14L5, SEPTIN4, SEPTIN9, SERGEF, SERPINA9, SESN1, SESN3, SGMS2, SH3D19, SHE, SHPRH, SIRPG, SLC13A4, SLC18A2, SLC25A19, SLC25A27, SLC28A3, SLC2A4, SLC38A2, SLC38A6, SLC39A11, SLC41A3, SLC6A12, SMAD2, SMARCC2, SMCHD1, SMIM12, SMPDL3B, SNCA, SORBS3, SPESP1, SPIRE1, SPNS3, SSBP3, ST3GAL3, STAM, STX2, SUN2, SYNCRIP, SYNE1, SYNM, SYT1, SYT15, SYT2, SYT7, TAF1A, TAF4B, TBX2, TEX9, TFEB, TGFB2, TGIF2, TIPE3, TJP1, TLCD4, TLK2, TMEM184B, TMEM231, TPD52, TSHZ2, TTC36, TTC39A, TTC39C, TULP4, UBE3A, UBE3D, UBQLN1, USP16, USP9X, UTP14A, VDR, VEPH1, WARS2, WNT2B, XKR4, XRCC3, ZBTB1, ZFP69, ZFPM1, ZMYM5, ZNF205, ZNF219, ZNF322, ZNF385A, ZNF410, ZNF451, ZNF483, ZNF660, ZNF662, ZSCAN30, ZYG11A

Column: 41598_2018_35086_MOESM3_ESM.xlsx-lncRNAs_Intronic-Unnamed_3
Caption: evaluated time points. In detail, 836 lncRNAs (509 Antisense lncRNAs, 14 Intronic lncRNAs and **2**)  Supplementary Table 2. ncRNAs expression variations throughout all analyzed time points
Genes (14): AGAP1, ARHGAP22, ARHGEF9, ARID4B, FMR1, IMMP2L, LARGE1, RABGAP1L, RNF216, SMYD3, TSPAN9, WWTR1, ZBTB40, ZNRF3

Column: 41598_2018_35086_MOESM3_ESM.xlsx-circRNAs-Unnamed_9
Caption: evaluated time points. In detail, 836 lncRNAs (509 Antisense lncRNAs, 14 Intronic lncRNAs and **2**)  Supplementary Table 2. ncRNAs expression variations throughout all analyzed time points
Genes (20): AGRN, ANKRD36C, CRIM1, DLG1, EIF4G1, FLNA, FN1, FNDC3B, GAPDH, NBPF12, PHC3, RACK1, RBMS3, RPLP0, SMC4, TNIK, TNS3, TXNRD1, UBXN4, VIM
